Paper: PMC11621136
Source: Rummagene, which extracts columns of genes from supplementary tables. Genes are given as human symbols even where the study used another organism, and not in the table's order.

Column: 11306_2024_2201_MOESM1_ESM.docx-2-Gene_Symbol
Genes (10): FASN, H3-7, HNRNPH3, NDUFA9, PGD, RPS11, SRSF1, TAGLN, TPT1, WDR1

Column: 11306_2024_2201_MOESM1_ESM.docx-3-Gene_Symbol
Genes (22): ANXA1, ATP5PD, CALM1, EEF1B2, GART, GDI1, GDI2, IMPDH2, PPIAL4A, PPIAL4C, PPIAL4D, PPIAL4F, PPIAL4G, PPIAL4H, RCN3, RPL8, SEPTIN7, SERPING1, SLC35F6, SMC2, SMC3, TPM4
